Paper: PMC9877358
Gene lists read by software from the paper's tables and supplementary files (Rummagene). Names were converted to human gene symbols, whatever the organism studied; row order is not kept.

Column: fnmol-15-1061343.nxml--Target_genes
Caption: significantly affects neuronal ROS levels and axonal development (Aschrafi et al., 2012; Figure 2; **Table 1**)  Characteristics of miRNA involved in astrocytes in Neurological disordersLIFGFAP/C-MYCSMAD3CCL2STAT3CDK6AKT/mTORSLC1A2EAAT2AQP4BECLIN1TET1BCL-2COX4l1A20NLRP3NFAT5MYH9CNTFrαTranscription-3IL-33
Genes (12): CDK6 SMAD3 STAT3 AQP4 CCL2 LIF NFAT5 TET1 SLC1A2 MYH9 NLRP3 TNFAIP3
